Paper: PMC11900626
Source: Rummagene, which extracts columns of genes from supplementary tables. Genes are given as human symbols even where the study used another organism, and not in the table's order.

Column: ijms-26-02077.nxml-Table_1-Gene
Genes (7): ACTB, IL1B, IL6, NOS2, PTGS2, SIRT1, TNF
